Gene lists read by software from the paper's tables and supplementary files (Rummagene). Names were converted to human gene symbols, whatever the organism studied; row order is not kept.

Genes (5): KCNE2, GJA5, NPPA, KCNQ1, PITX2
Column: v1.xml-Table_2-Unnamed_0

Paper: PMC13588221
